Paper: PMC6354624
Gene lists read by software from the paper's tables and supplementary files (Rummagene). Names were converted to human gene symbols, whatever the organism studied; row order is not kept.

Column: mmc3.docx-7-17-plex_cat_LXSAHM-17
Caption: Supplementary material 3
Genes (9): AGER CCL2 CCL3 CXCL8 IL2 IL6 MMP3 TNF VEGFD

Column: mmc3.docx-7-10-plex_HCTYOMAG-60K-10
Caption: Supplementary material 3
Genes (8): IFNG IL10 IL13 IL17A IL2 IL4 IL5 IL6
